Paper: PMC9616579
Source: Rummagene, which extracts columns of genes from supplementary tables. Genes are given as human symbols even where the study used another organism, and not in the table's order.

Column: tables2_ddac080.xlsx-SupportingTable2-Name
Caption: and 431 were significantly upregulated (FDR < 0.05) in WD-specific hepatocytes (Fig. 6B and **Supplementary Material, Table S2**)  Click here for additional data file
Genes (612): TIPE3, BMP8A, PTP4A1, MMP11, TRIM17, SCN4A, PLCH1, CDK1, LGSN, ALOX15B, CIDEC, LDB3, SLC68A1, SLC51A, PLG, COL17A1, PRLR, FITM1, SGCA, MAGEA3, AGFG2, KLHL14, HABP2, AQP3, PAX2, SEMA3B, PEG3, ZNF492, PAX6, PAG1, HS3ST2, COX7A1, HRG, FAM151A, DCT, RBP4, APOB, ABI3BP, DMRT3, CCNB2, CP, EPPK1, RAPGEF2, FOLH1, MRPS25, SEC14L4, F10, DAPL1, HNF4A, PROM2, ADCY9, WNT8B, WDR54, ABAT, PPARA, SPARCL1, CLIC6, SLC39A5, APOC1, TP53INP2, HIPK3, MEGF9, DUSP9, HES1, CERS3, VIL1, SLC5A9, ACTN2, COL7A1, LGI4, CSAG2, BMP7, A1CF, GPR157, RHOB, KNG1, STK39, WNT10A, CORO6, FOXN4, SLC7A4, ANKRD22, PAX9, ZFP36, EVX2, CRABP2, SLC15A1, REG3A, NCKAP5, SLC38A8, FIBCD1, CD302, C1orf105, SLC31A2, ASS1, CSAG3, ACAA1, FOXJ1, RNF103, MS4A10, TP63, DOCK4, PHGR1, PYGM, ACAN, MYH6, NKX2-1, ACADSB, ALB, GDF2, SIX6, ACADL, PROZ, PVR, DGAT1, PLN, ATP1B4, TMEM37, CDK18, CD93, HAVCR1, VTN, SIX3, NECAB2, MAB21L1, IL2RG, TNNI1, UBE4A, TENT5A, HOXA7, ADAMTS19, SHMT1, HNF1A, FLVCR2, VSTM4, HELLS, FGFBP3, CPS1, STX12, AR, IL1RAP, NT5C1A, MUC20, CLEC18A, SOX6, CDHR5, GRIA1, IL18, FADS6, FBXO40, FGF19, S100A1, TXNDC11, TMEM245, POU5F1, NDNF, KDR, VSX2, IGSF1, CRIP2, FOXC1, TRIM14, MAGEA2B, CTSZ, MMP1, PALM2AKAP2, C11orf24, ZHX3, ANKRD13A, SORD, ANO1, ACOX1, CFC1, CYP51A1, S100A4, PDE6C, CYP1A1, LHX9, RASEF, SERPINF2, CLDN18, ALDH1L1, CCDC181, STOM, CKB, GCGR, COL2A1, IRX5, ACBD7, TRAM2, RXRG, VAX2, FOXO1, MYL3, TAFA4, TLX1, SMPX, NKX2-2, RAPH1, XKRX, MYBPC3, ARX, TFCP2L1, EGFR, TNIP3, IL17RB, ANKRD65, GSTA2, GALM, SLC23A1, HOXA11, LIM2, ATP6V1B1, KLF15, SLC36A1, ACSL5, SAMHD1, CMTM4, CYP1B1, PLEKHG6, DUSP26, CMTM5, CD4, FEZF2, OTX1, COBLL1, PYGL, CEBPA, STAB2, PAX1, MAGEA6, NBEAL1, NELL2, MOGAT3, SNTB1, CORO2A, CLDN1, HPD, ECM2, MYL4, ACMSD, DAGLA, PRPS1, PEG10, NKX2-5, TMPRSS4, TRDN, PGAM2, OTX2, C6orf89, SLC7A7, TXLNB, MYH14, SLITRK6, HOXC10, MGST1, TPBG, SPHK1, PLXNC1, KLB, SLC38A3, CRYAA, TTK, CLDN14, TBR1, GRM3, FYRD1, SEMA3F, ADGRV1, TMEM92, SERPINA10, RBP2, DEPTOR, SKIDA1, KCNJ16, CLDN16, ZBED2, HOXA9, SDCBP2, HSPB2, THRB, AHSG, CHTF18, TFRC, TRPC3, RETREG1, SLC6A19, BDH1, PKM, MYL7, THBS4, MIA2, PNPLA1, PPP1R14C, SERPIND1, NHERF1, DDC, LRRTM3, INSR, SLC25A44, SFXN3, CACNG6, VSIG1, VPS13A, FLVCR1, AIPL1, CRYL1, TMC4, SLC39A14, ASL, BMP8B, SYNE2, MAT1A, RHBG, OGFRL1, ALDH6A1, AK4, PGA4, BIRC5, CPEB4, GJB2, NMUR1, CKS2, EVPL, GLYAT, KCNH3, PDE6A, NKX2-6, CYP26C1, SERPINA7, MMP9, TSKU, FRZB, CHST9, GNMT, CIDEB, GAL3ST1, CHPT1, GRAMD1B, AZGP1, METRN, HLA-DPB1, AOC3, UBE2C, LAMB3, PAPSS2, CGN, MYO1A, CAPN12, HHATL, TNNC1, FETUB, XYLB, GLIPR1L2, ARSL, SAR1B, MICAL2, PBLD, DIPK1C, SLC4A8, SPAG5, GPR39, UGDH, DMRT2, PLXNA4, F2, KCND3, APOC2, TMT1A, HOXB7, HAMP, ACAD11, OAT, FZD4, AFF1, SDHB, DAB1, ST6GAL1, HOXC9, SCAMP2, MRAP2, SPSB1, ZFYVE28, MOB3B, SLC10A1, GJA10, TGFBR3, RAB3D, SLC44A4, CLMP, MAMLD1, ETNK2, WNT2, TMEM106A, INS, LHX2, VSNL1, LRRC10, PPP1R3A, NR2E1, ALDOC, PRKAB2, PECR, HMGB2, SLCO2B1, DBX2, ESRP2, SAA4, PCSK6, KRT6C, GPM6A, LGI3, GLTPD2, CA2, AGT, MERTK, LIPC, C4BPB, SEMA3D, FOXC2, SERPINC1, TRPM3, GBF1, ARRB1, KIF2C, B4GALNT3, HOXA10, PPM1L, SFRP2, PHF6, SEMA4G, CPXM2, MAOA, PRR13, PRKCE, REEP1, SEC24A, PLK1, TRIM3, DDI2, PAH, ASGR2, SLC26A9, CUBN, HOXB8, SKP2, CXCL16, HOXA6, FAM107A, TSPAN19, GNS, S100A9, ECEL1, SERPINA6, PID1, TNNC2, TMEM200A, CCNA2, ENO3, MYORG, EAF1, SLC2A5, MSMO1, MAOB, CSRP3, ALDH3A2, ABCA1, FTCD, EHF, EPHB2, ZNF662, PLEKHH1, SLC22A3, LMO1, SLC22A6, HGD, C6, TPP1, SALL2, IQGAP2, EEF1A2, SLC46A1, IL6R, LNX2, DGAT2, TMEM207, TNNT2, LGI1, SOX2, HKDC1, AGXT2, DLGAP3, ABHD5, IER5L, EDN2, FBLN5, CHP1, CDC20, DHCR24, TBX1, ASRGL1, ALPI, ENTPD5, SOD2, KCNMA1, MARVELD2, STAR, HAAO, DLGAP5, TROAP, LPA, IRX3, SH3RF2, RCL1, MYH7B, FOXI2, REN, CLDN19, WWC2, ACTC1, RPL9, UBE2Q2, ELL2, PRC1, MYH8, HOXA13, GJB1, F11, SLC34A2, CD244, RBM47, SIAE, SOX3, NUDT16, LRRC75A, ABCB6, RAX, CYP4F3, SGMS1, CLEC19A, TEAD2, PI3, SAMD13, OCLN, PSRC1, NEDD4L, GGCX, BCO2, CAMK2B, COL15A1, KCNH6, F7, ABCC3, APOC3, CKM, ADGRD1, PCYT1B, GSG1L, COBL, GSTA1, CYP2B6, TRIM35, FOXE1, PRAP1, PRODH, EDEM1, TMT1B, ASB2, REEP6, ARHGEF26, GXYLT2, OPTC, TMPRSS6, SLCO4C1, COL4A6, EGF, RIPPLY3, FOXG1, C5, MB, SGK1, FLT1, TMEM41A, RFX6, TBX5, PDX1, MMRN1, BBOX1, FGF8, EGFLAM, ZIC3, SLC25A33, CPNE5, URAD, HHLA2, WIF1, BARX1, C1orf115, ACY1, GOLT1A, CHST13, GGT1, ANGPTL3, SLC35D1, SLC36A2, ABCB11, CDH5, NARF, OTOP3, REG1A, CHDH, KRT4

Column: tables3_ddac080.xlsx-Bile_Acid_Metabolism-SYMBOL
Caption: bile acid metabolism were positively enriched in the WD-specific hepatocytes group (Figure 6F and **Supplementary Material, Table S3**)  Click here for additional data file
Genes (44): PXMP2, SLC23A1, ABCA1, CYP7B1, ALDH8A1, CYP27A1, TTR, TFCP2L1, OPTN, PIPOX, SOAT2, IDH1, RETSAT, GNMT, DIO2, HSD3B7, PECR, NEDD4, CYP8B1, AKR1D1, EPHX2, DIO1, AR, NPC1, SLC67A1, APOA1, ABCG8, SLC27A2, ACSL5, PAOX, ABCA9, ATXN1, HSD17B11, IDI1, PHYH, GCLM, CAT, BBOX1, ACSL1, RXRA, NR3C2, DHCR24, SERPINA6, AGXT

Column: tables3_ddac080.xlsx-Cholesterol_Homeostasis-SYMBOL
Caption: bile acid metabolism were positively enriched in the WD-specific hepatocytes group (Figure 6F and **Supplementary Material, Table S3**)  Click here for additional data file
Genes (40): SEMA3B, ECH1, TMEM97, SCD, GLDC, ACAT2, ACSS2, CPEB2, CYP51A1, IDI1, CBS, ATF3, LDLR, NSDHL, MVD, CXCL16, SQLE, TRIB3, NFIL3, LSS, ADH4, SC5D, FBXO6, GUSB, ERRFI1, CLU, ANTXR2, TM7SF2, HMGCS1, FASN, DHCR7, ATF5, PCYT2, AVPR1A, TNFRSF12A, ALDOC, EBP, TP53INP1, LGALS3, STARD4

Column: tables3_ddac080.xlsx-Fatty_Acid_Metabolism-SYMBOL
Caption: bile acid metabolism were positively enriched in the WD-specific hepatocytes group (Figure 6F and **Supplementary Material, Table S3**)  Click here for additional data file
Genes (54): CYP4A22, GPD1, RETSAT, ACOX1, REEP6, SUCLG2, ACO2, HSD17B11, INMT, EPHX1, NSDHL, ACSL1, ECH1, AQP7, PPARA, AOC3, SUCLG1, ACAA1, ECI2, ACADL, HPGD, FMO1, HADH, GCDH, ACSL4, ALAD, MAOA, CA2, CYP1A1, ACADS, CRAT, EHHADH, BPHL, ACSL5, IDI1, HMGCL, HSDL2, TP53INP2, ECHS1, HMGCS1, CYP4A11, ETFDH, ACAA2, DHCR24, ALDH3A2, UGDH, TDO2, SERINC1, ALDH3A1, GLUL, ODC1, IDH1, CRYZ, ACAT2
